Paper: PMC11383601
Source: Rummagene, which extracts columns of genes from supplementary tables. Genes are given as human symbols even where the study used another organism, and not in the table's order.

Column: jciinsight-9-175625-s029.xlsx-circRNA_DEG_P1_vs_P3-geneSymbol; jciinsight-9-175625-s029.xlsx-circRNA_DEG_P1_vs_P7-geneSymbol; jciinsight-9-175625-s029.xlsx-circRNA_DEG_P1_vs_P28-geneSymbol; jciinsight-9-175625-s029.xlsx-circRNA_DEG_P1_vs_P3_P7_P28-geneSymbol
Genes (1496): AACS, AAGAB, AAK1, AASDHPPT, AASS, AATF, ABCB7, ABCC1, ABCC5, ABCD3, ABHD17B, ABHD18, ABL1, ABL2, ABLIM1, ABLIM2, ACADL, ACADM, ACAT1, ACO2, ACOX1, ACOX2, ACSL1, ACSS3, ACTN2, ACVR1, ACVR2A, ADAM19, ADAM23, ADAMTS6, ADAMTS9, ADAT1, ADCY10, ADD1, ADGB, ADGRF5, ADGRL2, ADPRM, AEBP2, AFDN, AFF3, AFF4, AFG2A, AFG3L2, AFTPH, AGAP1, AGBL3, AGGF1, AGL, AGO3, AGO4, AGPAT5, AGPS, AIDA, AKT3, ALAS1, ALCAM, ALDH7A1, ALG13, ALG6, ALKBH8, ALMS1, ALPK2, AMBRA1, AMOTL1, AMZ2, ANGEL2, ANGPT1, ANK3, ANKFY1, ANKH, ANKHD1, ANKIB1, ANKRD12, ANKRD13C, ANKRD17, ANKRD28, ANKRD42, ANKRD44, ANO10, ANTXR2, ANXA7, AP1AR, AP1G1, AP1M1, AP2A1, AP2A2, AP4E1, APBB2, APC, API5, APLF, APLP2, APOO, APP, APPBP2, AQR, ARAF, ARCN1, AREL1, ARF4, ARFGAP3, ARFGEF1, ARFGEF2, ARFIP1, ARHGAP12, ARHGAP23, ARHGAP26, ARHGAP6, ARHGEF12, ARHGEF26, ARHGEF28, ARHGEF6, ARID2, ARID4A, ARID4B, ARIH1, ARIH2, ARL2BP, ARMH3, ARNT, ASAP2, ASB1, ASH1L, ASXL2, ATAD1, ATAD2, ATE1, ATF6, ATF7IP, ATG14, ATG2B, ATG4C, ATG7, ATM, ATP11C, ATP13A3, ATP1A1, ATP2B1, ATP2C1, ATP5F1A, ATP5F1B, ATP6AP2, ATP6V0A2, ATP6V1C1, ATP7A, ATP9A, ATP9B, ATR, ATRN, ATRNL1, ATXN2L, ATXN3, AVL9, AZI2, AZIN1, BAG1, BARD1, BAZ1B, BAZ2B, BBS2, BBS7, BCKDHB, BCL2L13, BCLAF3, BDP1, BFAR, BICRAL, BIRC2, BIRC6, BLTP1, BLTP3B, BLZF1, BMP1, BMP6, BMPR2, BRAF, BRD10, BRD4, BRIP1, BTBD7, BTRC, BUD23, BZW1, C19orf47, C2CD3, C2orf42, CAAP1, CAB39L, CACNA2D1, CACNB2, CALM1, CAMK2D, CAMKK2, CANX, CAPN7, CAPRIN1, CASD1, CASP10, CAST, CAT, CBFA2T2, CBL, CBX1, CCDC141, CCDC186, CCDC6, CCDC62, CCDC66, CCDC69, CCDC93, CCNB2, CCNI, CCNY, CCNYL1, CCSER2, CCT3, CCT8, CDC14A, CDC14B, CDC27, CDC42, CDC42BPA, CDC42BPB, CDH13, CDH2, CDH7, CDK12, CDK13, CDK14, CDK5RAP1, CDKL1, CEACAM16, CENPF, CENPK, CEP135, CEP162, CEP295, CEP63, CEP70, CEP78, CHD1, CHD1L, CHD2, CHD7, CHORDC1, CHPT1, CHST15, CLEC16A, CLIP1, CLNS1A, CLPX, CMAS, CMYA5, CNKSR2, CNKSR3, CNN2, CNOT1, CNOT11, CNTLN, COG6, COG7, COL14A1, COL21A1, COP1, COPA, COPB1, COPG2, CORIN, COX5A, CPEB3, CPEB4, CPED1, CPLANE1, CPNE3, CPSF3, CPSF6, CPT1A, CREB1, CREBBP, CREBRF, CRLF3, CROT, CSDE1, CSGALNACT2, CSNK1G3, CSPP1, CTDSPL, CTIF, CTNNA1, CTSA, CTSL, CUL1, CUL5, CWC27, CWF19L2, CYFIP2, CYRIB, DARS1, DBT, DCAF1, DCAF10, DCAF13, DCP2, DCUN1D1, DCUN1D2, DCUN1D4, DDHD1, DDHD2, DDI2, DDX17, DDX21, DDX31, DDX39A, DDX42, DDX50, DDX6, DECR1, DEK, DENND1A, DENND1B, DENND4C, DENND5A, DENND6A, DERA, DERL1, DGKH, DHRS3, DHRS7C, DHX15, DHX36, DHX8, DIAPH2, DICER1, DIP2B, DIS3L2, DISC1, DLD, DLG1, DLGAP5, DMD, DMXL1, DNAH10, DNAH8, DNAJC11, DNAJC13, DNAJC2, DNAJC7, DNM2, DNMT1, DNTTIP1, DOCK9, DOP1A, DPF2, DPP4, DPP8, DPY19L4, DPYSL2, DRG1, DSG2, DSP, DST, DSTYK, DTL, DTNA, DTNB, DTNBP1, DZIP3, E2F6, EAPP, EBF3, ECE1, ECH1, ECPAS, EDC3, EDEM3, EEA1, EEF2K, EFCAB14, EFNB2, EFTUD2, EGFLAM, EHBP1, EIF2AK1, EIF2AK2, EIF2S1, EIF4A3, EIF4E3, EIF4G2, ELL2, ELP1, EMC2, EMC3, EMILIN2, EML4, EML5, EMSY, ENO1, ENOPH1, ENOX1, ENTREP1, EP300, EPB41L3, EPC1, EPHA3, EPHA4, EPRS1, EPS15, EPS15L1, ERBIN, ERC1, ERCC6L2, ERI3, ERMP1, ERO1A, ESCO1, ESD, ESYT2, ETFA, ETFDH, EVA1C, EXOC1, EXOC2, EXOC5, EXOC7, EXT2, EXTL3, EZH1, EZH2, FADS1, FADS3, FAF1, FAM114A2, FAM117B, FAM120A, FAM124A, FAM133B, FAM169A, FAM185A, FAM53B, FAM76A, FAM81A, FANCD2, FAR1, FAR2, FAT1, FBN2, FBXO11, FBXO38, FBXO4, FBXO42, FBXW4, FBXW8, FCHO2, FCHSD2, FDFT1, FERMT2, FES, FGD6, FHIP2A, FHOD3, FKBP5, FKBP8, FKBP9, FKTN, FLVCR1, FNBP1L, FOXK2, FOXM1, FOXN2, FOXN3, FOXO3, FRA10AC1, FRMD3, FRMD4B, FUBP1, G2E3, GAB1, GAB2, GABRA4, GALC, GALK2, GALNT1, GALNT11, GAN, GANC, GAPVD1, GARRE1, GART, GATA6, GBE1, GDAP2, GDI2, GET3, GFPT1, GGA2, GGCX, GGNBP2, GIPC2, GKAP1, GLG1, GLS, GLYR1, GNPDA1, GOLGA4, GPALPP1, GPATCH2L, GPBP1, GPCPD1, GPD1L, GPHN, GPN1, GRAMD1C, GRB10, GRK3, GRSF1, GSDME, GSK3B, GSR, GTF2E2, GTF2I, GUCY1A1, GUCY1A2, GULP1, GYS1, HABP4, HACE1, HADH, HADHA, HARS2, HBS1L, HDAC2, HDAC9, HEATR5A, HEATR5B, HECTD1, HECW2, HELQ, HELZ, HERC1, HERC2, HERC3, HIPK1, HIPK3, HK1, HLTF, HMBOX1, HMGCL, HNRNPH3, HNRNPM, HNRNPU, HOMER1, HP1BP3, HPS5, HSDL2, HSF2, HSF2BP, HSPA13, HSPA9, HSPD1, HTR4, HTRA1, HUWE1, HYCC1, IBTK, IDH1, IDH2, IDH3A, IFRD1, IFT25, IFT81, IGF1R, IL1R1, IL6ST, ILF3, IMMP1L, INO80, INO80D, INPP4B, INPP5F, INTS10, INTS14, INTS4, INTS8, INTU, INVS, IPO7, IPO8, IQCB1, IRAG1, IRAK3, IRX4, ITCH, ITGA1, ITGAV, ITGB8, ITM2B, ITSN2, JMJD1C, KALRN, KANSL1, KANSL1L, KAT6A, KAT6B, KAT7, KATNAL1, KATNBL1, KCMF1, KCNN2, KCNT2, KDM1A, KDM3A, KDM3B, KDM5B, KDM6A, KDM7A, KIAA0753, KIF13B, KIF1B, KIF20B, KIF21A, KIF4A, KIF5B, KIFAP3, KLHDC8B, KLHL20, KLHL24, KLHL4, KMT2E, KPNA1, KRIT1, KTN1, KYAT1, L3MBTL3, LAMC1, LAPTM4B, LARP1, LARP4B, LCLAT1, LDB2, LDLRAD3, LIFR, LIMS1, LIN54, LIPA, LMBRD2, LMLN, LMNB1, LMNTD1, LNPEP, LPAR3, LPGAT1, LRCH1, LRCH3, LRIG1, LRP2BP, LRP6, LRP8, LRPPRC, LRRC2, LRRC28, LRRC40, LRRFIP2, LRRIQ3, LRRK2, LSG1, LTN1, LUC7L, LYRM7, LYST, MACF1, MACROH2A1, MAGI1, MAGT1, MAN1A2, MAN2A1, MAP2K4, MAP3K2, MAP3K3, MAP3K5, MAP4K3, MAPDA, MAPK1, MAPK6, MAPK9, MARCHF3, MARCHF6, MARCHF7, MASTL, MAVS, MBOAT1, MBTD1, MCCC1, MCM3AP, MCMBP, MCUR1, MDFIC, MDM2, MDM4, ME1, MED13, MED14, MED17, MEF2A, MEF2C, MELK, MEMO1, METAP2, METTL14, METTL5, METTL8, METTL9, MFSD11, MFSD6, MFSD8, MGA, MGAT4A, MGRN1, MIB1, MICAL3, MICU1, MICU2, MICU3, MIER2, MIGA1, MIGA2, MINDY3, MIX23, MKLN1, MLLT1, MLLT10, MLLT3, MMAA, MMD, MMP16, MMS19, MOB1B, MOCS2, MOGAT1, MORC3, MOSPD1, MOSPD2, MPDZ, MPHOSPH9, MPP7, MPPED2, MPZL1, MRPL2, MRPS35, MRPS5, MRS2, MSH3, MSMO1, MTBP, MTDH, MTERF3, MTFR1, MTHFD2L, MTIF2, MTM1, MTMR1, MTMR14, MTMR2, MTMR3, MTMR7, MTOR, MTREX, MTX2, MVP, MYCBP2, MYH10, MYH7, MYH9, MYO18B, MYO1E, MYO5A, MYOM1, MYPN, MYSM1, N4BP1, NAA15, NAA16, NAA25, NAA35, NAA50, NADK2, NAP1L1, NARS1, NARS2, NBR1, NCAPG, NCBP3, NCKAP1, NCOA2, NCOA3, NCOA5, NCOA6, NCOR1, NDFIP2, NDUFAF7, NDUFS1, NDUFS2, NDUFV2, NEBL, NECTIN3, NEDD4L, NEK1, NEK9, NELFCD, NEMP2, NEXN, NF1, NFAT5, NFIB, NGDN, NGLY1, NIBAN3, NID2, NIPBL, NKAP, NLN, NNT, NOL10, NOS3, NOSTRIN, NOX4, NPAT, NPEPPS, NPM1, NPRL3, NPTN, NR1H3, NR2C1, NR2C2, NRDC, NRP1, NSD1, NSD2, NSD3, NSUN6, NT5C2, NUB1, NUCB1, NUCKS1, NUDT9, NUFIP1, NUP155, NUP188, NUP62CL, NUP98, OAT, OBI1, OCRL, ODAD4, ODR4, OPHN1, OPTN, ORC3, ORC4, OSBPL11, OSBPL1A, OSBPL3, OSBPL9, OSGEPL1, OSGIN2, OTUD4, OTUD7B, OXA1L, OXCT1, P2RX6, P4HA1, PAAF1, PABPC4, PACSIN2, PAFAH1B1, PALLD, PALM2AKAP2, PALMD, PALS1, PAM, PAN3, PANK1, PAPOLA, PARG, PARL, PARP1, PBX1, PBX3, PCCB, PCGF3, PCMT1, PCMTD1, PCNX4, PCYT1A, PDCD4, PDCD6IP, PDE10A, PDE4D, PDE4DIP, PDE7A, PDE8A, PDHX, PDIA5, PDK1, PDK4, PDLIM5, PDS5A, PDZD2, PECAM1, PECR, PEX3, PFKFB4, PGM1, PGM2L1, PGM5, PHACTR1, PHC3, PHEX, PHF12, PHF14, PHF20L1, PHF8, PHLPP1, PHTF1, PHTF2, PI4KA, PICALM, PIGN, PIK3C2A, PIK3C2B, PIK3C3, PIKFYVE, PINK1, PIP5K1A, PITPNM2, PJA2, PKD2, PKN2, PKP2, PLCB1, PLCB4, PLCE1, PLCL2, PLD1, PLEKHA5, PLPP1, PLPP4, PMS1, PMS2, POGZ, POLI, POLR3E, POMT2, POPDC1, POPDC3, PPARA, PPEF1, PPFIBP1, PPHLN1, PPIG, PPIP5K2, PPM1B, PPM1E, PPM1G, PPP1CB, PPP1CC, PPP1R12B, PPP1R13B, PPP2CB, PPP2R1B, PPP2R5A, PPP3CB, PPP4R3A, PPP4R3B, PPP6R2, PPP6R3, PRCC, PRDM11, PRDM4, PRDM5, PREPL, PREX2, PRIM1, PRKAR1A, PRKAR2A, PRKCE, PRKD3, PRKDC, PRMT3, PRMT9, PRPF39, PRPF40A, PRPF8, PRPS1, PRPSAP1, PRRC2C, PRRT2, PSEN1, PSIP1, PSMC6, PSMD2, PSME4, PSPC1, PTAR1, PTBP3, PTCD3, PTDSS1, PTEN, PTGES3, PTPN13, PTPN21, PTPN4, PTPN9, PTPRA, PTPRK, PUM1, PUM2, PUS7, PUS7L, QRICH1, QSER1, R3HDM1, RAB10, RAB11A, RAB18, RAB23, RAB3GAP1, RABGEF1, RABGGTA, RAD23B, RAD50, RANBP3, RANBP9, RAP1A, RAPGEF1, RAPGEF2, RAPGEF4, RAPH1, RASA1, RAVER2, RB1, RBBP4, RBBP7, RBL1, RBM26, RBM33, RBM39, RBM5, RBM6, RBMS2, RBPMS, RC3H1, RCOR1, RDH11, REPS1, REST, REV1, RHEB, RHOT1, RIC1, RIC8B, RICTOR, RIF1, RILPL1, RIMS1, RINT1, RLF, RLIG1, RMDN1, RMND1, RMND5A, RNF10, RNF111, RNF121, RNF13, RNF138, RNF141, RNF149, RNF2, RNFT1, ROBO1, ROCK1, ROR1, RPAP2, RPRD1A, RPRD1B, RPRD2, RPS10, RPS6KA3, RPS6KA6, RPS6KB1, RPSA, RRP15, RSF1, RTCA, RTCB, RUBCN, RUBCNL, RUFY1, RUFY2, RUFY3, RUNX1T1, RXFP1, RYK, RYR2, SAE1, SAFB, SAMD4A, SAMD8, SAP130, SARAF, SART3, SATB1, SAV1, SCAF11, SCAF4, SCAF8, SCAI, SDAD1, SDK1, SEC23B, SEC23IP, SEC24A, SEC24B, SEC31A, SEC62, SEC63, SECISBP2L, SELENOI, SEMA5A, SENP2, SENP5, SENP7, SEPTIN7, SETD2, SETD3, SETDB2, SETX, SFSWAP, SGO1, SGPL1, SGTA, SH3BGR, SH3GLB1, SH3PXD2A, SHOC2, SHQ1, SIK3, SIMC1, SIPA1L2, SIRT1, SKP2, SLAIN2, SLC15A4, SLC22A3, SLC25A16, SLC25A26, SLC25A3, SLC25A36, SLC25A46, SLC30A7, SLC30A9, SLC33A1, SLC35F5, SLC38A1, SLC38A10, SLC38A9, SLC39A14, SLC41A1, SLC44A5, SLC45A4, SLC4A4, SLC4A7, SLC7A1, SLC7A9, SLC9A6, SMAD4, SMAD5, SMAP1, SMAP2, SMARCA2, SMARCA5, SMC3, SMC4, SMC6, SMG6, SMG7, SMN1, SMS, SMYD2, SNAP47, SNAPC3, SND1, SNRK, SNRNP40, SNTB2, SNX13, SNX14, SNX27, SNX30, SNX5, SNX9, SON, SORBS1, SOS2, SPAST, SPATS2L, SPICE1, SPIDR, SPPL2A, SPPL3, SPRED1, SPRED2, SPRYD7, SQLE, SRBD1, SRGAP2, SRP54, SRP72, SRPK1, SRPK2, SRPK3, SS18, SSH2, SSR1, ST13, ST7, ST7L, STAG2, STAM2, STARD7, STAT5B, STAU1, STK3, STN1, STRBP, STRIP2, STRN, STT3A, STT3B, STX12, STX17, STX5, STXBP3, STYX, SUCLA2, SUCLG1, SUMF1, SUZ12, SVEP1, SVIL, SWT1, SYDE2, SYMPK, SYNCRIP, SYNE2, SYNJ1, SYNJ2BP, SYNRG, SYT14, TACC2, TAF4B, TANK, TAOK1, TARBP1, TARS3, TASOR, TASOR2, TAX1BP1, TBC1D14, TBC1D15, TBC1D19, TBC1D22A, TBC1D22B, TBC1D32, TBC1D4, TBC1D5, TBC1D8, TBC1D8B, TBCD, TBL1Y, TBX20, TCERG1, TCF4, TCP1, TCTN1, TDP2, TECRL, TENT2, TERF1, TESK2, TEX10, TEX9, TFRC, TGFBR1, TGFBRAP1, THNSL2, THOC2, THRB, THUMPD2, TIAM2, TIGAR, TIPRL, TLK1, TLK2, TM9SF3, TMC7, TMEM120B, TMEM131, TMEM161B, TMEM245, TMEM33, TMEM38A, TMEM39A, TMEM43, TMEM59, TMEM65, TMEM87A, TMOD1, TMOD3, TMTC3, TMTC4, TMX1, TNFRSF21, TNIK, TNKS2, TNPO1, TNS3, TOGARAM1, TOP1, TOP2A, TOP2B, TP53BP2, TPK1, TPM1, TRAK1, TRAM1, TRAPPC11, TRAPPC13, TRAPPC6B, TRAPPC9, TRIM37, TRMT11, TRMT1L, TRMT2B, TRPC4AP, TRPM7, TSLIG3B, TSPAN12, TSPAN3, TTBK2, TTC13, TTC17, TTC23, TTC3, TTC4, TTI2, TTL, TTLL7, TUBD1, TUT4, TUT7, TXLNG, TXNL1, TXNRD3, U2SURP, UACA, UBA2, UBA3, UBAP1, UBE2J2, UBE3A, UBE3B, UBLCP1, UBN2, UBP1, UBQLN1, UBR1, UBXN4, UCHL3, UEVLD, UGDH, UIMC1, UNC13B, UNKL, UROS, USO1, USP12, USP18, USP24, USP25, USP28, USP30, USP33, USP34, USP37, USP4, USP45, USP7, USP8, USP9Y, UST, UTP18, UTP6, UVRAG, VASH2, VAV2, VCAN, VDAC1, VIRMA, VLDLR, VMP1, VPS13A, VPS36, VPS52, VPS53, VRK2, WAC, WAPL, WARS1, WASHC4, WBP11, WDFY3, WDR33, WDR36, WDR41, WDR48, WDR7, WDR70, WDR75, WDR82, WHAMM, WNK1, WRN, WSB2, WWC3, WWOX, WWP1, XPA, XPO1, XPO4, XPO6, XPOT, XRCC4, XRCC5, XRN1, XRN2, YAP1, YEATS2, YIPF1, YME1L1, YTHDC2, ZBTB11, ZBTB44, ZBTB8A, ZC3H11A, ZC3H13, ZC3H14, ZC3H15, ZCCHC7, ZCCHC8, ZDHHC20, ZDHHC7, ZEB1, ZFAND6, ZFPM2, ZFY, ZFYVE1, ZFYVE26, ZFYVE9, ZKSCAN1, ZMYM4, ZMYND8, ZNF106, ZNF18, ZNF207, ZNF280C, ZNF280D, ZNF292, ZNF318, ZNF34, ZNF451, ZNF558, ZNF566, ZNF568, ZNF583, ZNF609, ZNF713, ZNF827, ZNF84, ZNHIT6, ZPBP, ZRANB1, ZRANB3, ZSWIM6, ZZZ3
